Source: Rummagene, which extracts columns of genes from supplementary tables. Genes are given as human symbols even where the study used another organism, and not in the table's order.

Genes (14): CD8A AGTR1 STAT3 IL1B CDH1 ACE APOE ITGAM CD44 CD4 PTPRC FN1 CD68 AGTR2
Column: fragi-06-1618082.nxml-Table_1-HGNC_symbol

Paper: PMC12343563
